Paper: PMC5070370
Gene lists read by software from the paper's tables and supplementary files (Rummagene). Names were converted to human gene symbols, whatever the organism studied; row order is not kept.

Column: 12864_2016_3108_MOESM6_ESM.xlsx-Sheet1-List_of_the_genes_and_their_features_values_predicted_to_be_Alzheimer_s_associated_by_all_the_classifier_algorithms
Genes (12): CARD8, CDH1, F7, ITSN1, JAK2, NFKBIA, PLCG2, RHOA, RIPK3, STAT5A, TUBB, VCL

Column: 12864_2016_3108_MOESM7_ESM.xlsx-Table_S2-Unnamed_1
Genes (7): CARD8, CDH1, JAK2, NFKBIA, RB1, RHOA, RIPK3

Column: 12864_2016_Article_3108.nxml--Official_gene_symbol
Caption: further analysis in the study which resulted in a total of 13 genes (Table **6**)  List of the candidate genes predicted to be Alzheimer’s associated by all the classifier algorithmsCDH1CARD8F7ITSN1JAK2NFKBIAPLCG2RB1RHOARIPK3STAT5ATUBBVCL
Genes (13): CARD8, CDH1, F7, ITSN1, JAK2, NFKBIA, PLCG2, RB1, RHOA, RIPK3, STAT5A, TUBB, VCL
